Paper: PMC2744670
Source: Rummagene, which extracts columns of genes from supplementary tables. Genes are given as human symbols even where the study used another organism, and not in the table's order.

Column: 1476-9255-6-22.nxml--Bound_chemokines
Caption: At early times post-infection, both viral chemokine U83A and chemokine receptor U5**1**  Human chemokines and their receptors targeted by early HHV-6A infectionCCR2CCR1, 3, 5CCR1, 2, 3CCR3CCR7XCR1CCR1CCR4CCR5CCR6CCR8
Genes (7): CCL11, CCL13, CCL19, CCL2, CCL5, CCL7, XCL1

Column: 1476-9255-6-22.nxml--Affected_signalling_Receptors
Genes (9): CCR1, CCR2, CCR3, CCR4, CCR5, CCR6, CCR7, CCR8, XCR1
